Paper: PMC10743768
Gene lists read by software from the paper's tables and supplementary files (Rummagene). Names were converted to human gene symbols, whatever the organism studied; row order is not kept.

Column: ijms-24-17467.nxml--Further
Genes (8): PMS2, MSH6, CDH1, CHEK2, MLH1, NF1, MSH2, FANCM
